Source: Rummagene, which extracts columns of genes from supplementary tables. Genes are given as human symbols even where the study used another organism, and not in the table's order.

Genes (5): CAT, ROS1, SMG1, SOD1, TWIST2
Column: ANU2024-3920254.nxml-Table_4-Item

Paper: PMC10898949
